Source: Rummagene, which extracts columns of genes from supplementary tables. Genes are given as human symbols even where the study used another organism, and not in the table's order.

Genes (2048): RRN3, FUT7, EFHD2, HLA-DQA1, ABHD5, LBR, ABCB4, MB, AFTPH, AARS1, DSP, NKPD1, CERS2, AGPAT1, M6PR, CDK5, ADAM17, XBP1, UBAP2L, ETNK1, RELB, ACSL5, AKAP12, UGT1A6, L3MBTL1, GCK, PRKAR2A, ARF6, GAS6, IRS1, PXN, PLSCR2, HTT, PFAS, TNPO1, STUB1, ETFA, CCKAR, BTN2A2, CBR3, CANX, DGKQ, RDX, SLC12A2, RAB27A, PTEN, FLT1, CYP20A1, PTPN1, SLC25A17, LRRK2, HSP90AB1, PECAM1, TGFBR2, DUSP19, CHERP, ZNF491, LAMTOR5, MAP2K7, ARFGAP2, MAX, LSR, PITPNA, CORO1C, MAD2L1BP, PTPA, GSR, GRB2, PCYT1B, KCNJ2, F2, BFAR, B3GALT4, MBTPS2, ST3GAL4, PTK2, KCNJ11, CHAT, H6PD, VLDLR, MAPK3, JAK2, PLD5, PON2, U2AF2, ISM1, NUDC, CD44, UGT2B15, AGT, ANGPTL8, F5, OSBPL1A, TMEM86B, ELOVL7, PPARGC1A, ZC3HAV1, NDUFS2, PEX5, SEPTIN2, LPIN3, SLC10A6, USP33, EIF5, CDK1, ELOVL6, POU2F1, SQLE, IL2RB, RAB8A, CYP3A4, SCG5, TFDP1, SUMO1, BUD13, WDR74, CTSK, PEBP4, CLCN7, DHCR7, ARNT, SEC14L4, SPATA31H1, THBD, MSBP1, H3C14, PAEP, PLA2G7, SOD1, CDK6, MLXIPL, NRXN1, SRP68, LRRN4CL, UGDH, CYP26C1, AREG, ADRB2, NAGA, NAP1L1, CALR, ARFGAP3, ATP10B, CES3, HSD11B1, TOMM40, CYP2E1, F3, TAGLN2, KRT19, RHO, PRKCG, ABCC8, SPC24, DNTT, STX5, CCL5, LMX1A, UBE2D3, EHHADH, ATP8B1, CYP46A1, GH1, PGLS, CALD1, ITGB1, APC, CD6, BGLAP, PRKCE, LTF, SCARB2, TUBB4B, TUT1, TGM1, SEC14L1, ADORA1, DNAH8, SI, LTB4R, NR1D2, NPC1L1, NF1, PAFAH1B1, RBX1, UBA1, GRM1, VEGFA, CAMK2G, ACSS1, MMP2, ATG3, AKT3, ANXA1, ICAM4, PLIN1, MPZ, ZNF225, IL18, TMEM179B, ITGB2, DDIT3, PPIA, ADCYAP1, DNM2, CYP17A1, CEP20, EPHX1, PLAAT5, SULT2B1, ERCC2, CYP4A11, NOMO1, HSPA4, PRSS8, IVL, BDH1, SPG11, CAV2, NLRC5, CCL7, GP6, GATA3, HSD17B7, PKD2, TMPRSS15, GATAD2A, C9orf72, ERBB2, OLR1, UBE3A, TOP2A, RPS27A, NOTCH4, P2RX4, PRKACG, TM7SF2, PSAP, PGR, MAPK6, PA2G4, DYNC2H1, SLC27A1, HNRNPH1, PIGU, CYP51A1, TSC2, PRKD1, USP9X, ABCC3, HLA-DRB5, UBE2J1, LPCAT2, PAPPA, BAAT, SDHAF2, MITF, TPM3, UGT2B17, VCL, PITPNB, SRPRA, ATP11A, CFTR, PNPLA4, AP1M1, DBNL, SERPINA6, GHR, MTARC1, PDCL, ELOVL4, OR10H4, SC5D, PLAUR, CTSH, USP14, IL1R1, ZYX, AKAP1, SNAP25, RXRG, FADS3, ACP1, HSPA5, HBG2, MED15, SPHK1, SFTPC, HLA-A, BLOC1S2, CCL2, PAK1, TCP1, DICER1, MLEC, SST, AKR1B1, BACE1, STEAP3, MBOAT7, FDFT1, NCF4, EGFR, PIEZO1, RPL12, NSDHL, FEN1, RANBP3, SYVN1, BAP1, RNASEL, STARD10, SCD, UGCG, PPARA, CES1, PTRH2, ANGEL2, SPTBN1, KTN1, KLK3, ZNF223, INCENP, TAGLN, PLAAT4, TLN1, ACACB, SIDT2, ALG14, PCM1, CYP2C9, KPNA2, PNLIP, ROCK1, DPAGT1, CD40LG, PSKH1, UGT1A10, SYK, PLCB1, NUDCD3, MRPL4, INSR, GGPS1, DDX31, INSIG1, PNPLA7, ADCY1, NUS1, LYPLA2, EDNRB, TNFSF10, APOA5, ZGLP1, RAF1, FLNC, SLC9A1, UGT1A1, ITGA2, GBA2, ABCC1, ATP8B2, TFAP2A, ATF2, STAT3, GM2A, MERTK, SLC37A4, INF2, GMPS, FYN, MARK4, BIRC3, TTK, NOTCH1, GALT, LRP1, UBE2D1, FBP2, ZSWIM3, CEL, PDIA3, COQ5, FADS2, KRAS, PITRM1, GNPAT, OSBPL2, CCT8, SOCS3, MMUT, ABCA7, STAT6, LIPJ, IGF1, RAB11FIP1, CMA1, PLCG1, CYP1B1, GSDMD, PLB1, ELOVL5, PRKG1, ANGPTL3, ATP11C, PLD2, CEBPB, UGT2B7, RPS18, PIK3CB, UBIAD1, SRSF6, RNF214, CHMP2A, ADRB3, PRKAB2, GAD2, CD55, CDK9, RHOB, ELOVL2, SYNE2, EXT1, CACFD1, NAMPT, TRIP11, PCYT1A, ESR1, PLA2G2D, TMEM109, PLD1, ALDOA, CFD, CEP170, FTH1, NCOA3, LBHD1, TRRAP, ANO9, PTHLH, AP3B1, DOCK6, SPTLC1, SLC5A1, ANXA5, THRB, ATM, HADHA, KLC1, ZNF180, SCARA5, DPM1, GEMIN7, IL3, RXRB, CYP21A2, NPPA, ICAM3, TMEM138, CCDC47, MBL2, MARCHF2, LIPM, PNPLA2, SERBP1, SULT2A1, BCL2, SDHB, MAPK8, MFSD2A, CYP7B1, MACROD1, PCTP, CXCR4, YTHDC2, BAIAP2L1, ABCD1, PRKCD, IL4, NOX4, SIK2, INSIG2, UBE2D2, CYP2D6, PANK2, ATG4C, DGKA, PLSCR4, ITGAX, ABHD11, SLC44A2, AWAT1, SPTB, BCL2L1, AGER, MARCKS, OSBPL8, GATA6, STK35, PNLIPRP2, ABCG2, SLC15A2, FDPS, AR, HDAC3, RANGAP1, UNC13D, AMACR, GTF2I, TNFRSF10B, UBR5, HNF1B, HMGCR, TMEM165, DAXX, TARDBP, DNM1L, GGT1, HSPA1A, OTUD5, IGFBP3, TG, SCP2, DGAT1, MAOB, AKAP8, TPO, SMARCA4, BCAM, CD9, GHRL, UBXN1, KLF14, RAB18, ATP13A1, CS, XIAP, RMDN3, ELK1, PUM2, TBL2, PLA2G2C, CLPB, LIMA1, SAR1B, ESCO1, SNAP29, ATP8A2, UCP3, UGT1A8, GRP, SWAP70, MCF2, CBS, HAS3, SLC27A2, TGFA, SCD5, ADA, KEAP1, NPLOC4, CYP4F2, PPARGC1B, PLA2G3, BAK1, CD5, CXCL6, ACSS3, CLPTM1, ATP11B, HGF, SP3, MTA2, FURIN, SRPRB, SEMA4G, CYP4F12, CTSL, TMSB4X, LMNA, AMFR, SPTAN1, ALG13, PLA2G6, ATP8B3, FDXR, CTRL, MSBP2, MTHFR, GOLGA2, LSS, TGFB2, EPHX2, DAB2, PTDSS2, NRGN, ZBTB3, ACE, PDE1A, PNPLA6, SUN1, LPCAT3, EIF4G2, GCM2, MMP13, VWF, MAPK14, CCDC159, DHX29, PRRC2C, PF4, F2RL1, RANBP1, OXSR1, MYLK, ARG2, KDM4A, SNAP23, GPHN, A2M, MINDY2, ERCC1, SAFB, CYP8B1, ALOX5, CDC25A, WNT8B, GPR119, MAPK9, MSL2, VTI1B, LOC124900418, SRC, YY1, IL10, CCK, TWF1, FMNL1, NR3C2, SAA4, CFL1, PDE3B, DPH5, IDH1, XAB2, RUNX2, CYP11B1, GLUL, RECK, ALDH3A2, TLR2, HFE, HSPA8, BID, RDH10, TRAF2, SGMS2, POLR1G, SORT1, EIF4B, CEBPD, B2M, KATNA1, CYCS, SPTLC3, ATP8A1, UGT2B28, IRS4, CPNE6, CYP1A1, TRPV1, PIGC, MPL, RPH3A, JUP, WIPI1, SLCO1B1, PLBD1, BSCL2, RUVBL1, BHLHE40, LPIN1, PRTN3, SPPL3, HSD17B4, ABCB11, HMOX1, SELP, ACSL4, SRP54, SPART, ASAH1, LAMP2, USF2, KAT2B, COPG1, CLINT1, MAT1A, CNOT12, BANF2, NGF, SFTPD, SESTD1, PHB2, GAK, TMPO, PRDX6, EPGN, PLPP3, C4BPB, TM6SF2, ZHX2, CD63, COPG2, ABCA1, TRIM63, TMEM216, FLRT1, PBX4, SNCA, GDNF, MAU2, PNN, AKT2, MYL6, DHRS9, SLC39A8, NDRG1, ALOX15B, SERPINA3, NR1D1, PLA2G15, HLA-B, OSM, PKD2L1, DVL2, UGT2B4, ANAPC5, GSDMA, SREBF1, LALBA, TIMP2, CARD16, ABCC2, ABCB1, ALB, RARA, ABCA12, LDAH, TRPM7, LRP2, NCAN, CTLA4, NFE2L2, PRKAG2, RHD, AQP9, DBI, ZNF229, IRF2BP1, PCSK1, EEF1G, FOXO1, ARF1, CCNA2, CUBN, GCN1, SEC31A, KRT14, LEMD3, VCAM1, NSF, WDR44, JUND, EHBP1, WARS1, CSNK2B, PLA2G4B, MYLIP, SYCP2L, SCGB2A1, AIG1, NUMA1, TKFC, AGTR1, CNR2, ATXN2L, P4HB, PRKAA2, CSNK2A1, HSP90AA1, PTS, PANK3, CSNK1E, GPT, ZNF285, MGLL, RB1, PLK1, ABCA3, CDC50A, IGFBP1, GAPVD1, LSG1, BRD4, CCDC43, BMERB1, SYP, CDKN2A, EIF3H, HDAC9, KAT5, LACTB, PRNP, F10, SLC7A2, FLVCR1, SERPINA7, CPSF7, GCG, CBR1, FNDC4, ESR2, HRH2, GCKR, PLTP, USP36, VPS4B, TXNRD1, IFT52, TNFRSF10A, CD79A, PIK3C2A, NRG1, KRIT1, IDI1, CYB5R1, IL3RA, NPC1, ARID4B, PLA2G2E, VDAC2, PRKAR1A, RANBP2, GET1, LPA, PDGFRB, PGM1, PEX14, SULT1E1, CD14, STARD3, ANLN, LIPE, MTOR, CANT1, PTCH1, BAG3, IL4R, ACOT13, CASP9, HNRNPA1, CSAD, GAA, SACM1L, C2CD2L, PSMD9, HINFP, STARD7, GPX4, FGF4, SNRPD2, USP16, TRAF3, ALDH1A2, CSN1S1, BCHE, FGB, TES, CAT, SAR1A, RAC1, PKLR, PDLIM5, ZNF627, MAP4, TMEM61, SLC3A2, MUC5AC, ABHD3, PPT2, MC4R, ABCG5, LNPEP, THBS1, LIPF, CD47, CPT1B, BNIP3, MOGAT2, CLEC4A, CRP, MAOA, OBP2B, DBT, MDM2, GTF3C2, SEC14L3, LNPK, BTC, UGT2B11, PLA2G2A, MET, C12orf43, DGKD, DSG2, POLR2L, APOD, CXCL10, CHGA, GC, SLC25A10, PDLIM7, AUP1, SDR42E1, HSD3B1, STK38, CELSR2, CRY1, CCR5, HSDL2, EHMT2, MBP, F2R, HNRNPAB, APH1A, PLCG2, PRKAG3, NDUFS1, CSKMT, ANO3, SOAT1, CFLAR, NR1H3, PAICS, IL6R, DRD4, PGRMC1, KLF6, AURKA, ADAMTS1, PLD3, RBP4, MPO, SH3PXD2B, PCK1, EREG, AZU1, SCGB1D1, PAFAH2, LAPTM4A, CYP27B1, PAFAH1B2, ARCN1, CYP2R1, CAD, DCTN2, CA2, PTPRA, UBE2I, CCHCR1, HADHB, HNF4A, MAPK10, CSN2, IL6ST, CLU, PLG, TSPO, ARHGDIA, PSMA4, ZNF227, PPBP, PMVK, SIX5, CYP7A1, IL1B, CYP3A5, SLC2A4, STS, PUF60, TUBA4A, REN, PDGFRA, SMO, RAB3IL1, SMPD1, SYMPK, ABO, BICD2, TGFB1, BMP6, SCGB1D4, EPS15L1, EDF1, LGALS4, VDR, ZNF441, HCFC1, PPM1M, BRD2, SEC13, VAPA, NEU1, CPOX, FAS, PLAAT3, FGF21, OR10H5, TMEM212, SOD2, EXOC3L2, ANXA2, KIF11, CRK, G6PC1, PTGIS, TYMP, FABP1, GPX3, SMAD3, ZNF112, VIP, APOH, P2RY12, ATP5F1A, CKAP4, DENND1A, CDC34, GUSB, NR1H4, EIF3A, RAB3GAP1, NHLRC2, PLEKHH1, WT1, MUC1, CSNK2A2, GDI2, HMGB2, VCPIP1, CHRM2, ITGB4, CCL11, NCSTN, PARN, FLOT1, MGAT1, RAVER1, PDX1, RNF5, OSBPL5, DDB1, TIMP1, LMNB1, NR5A1, HMGA1, SEC14L6, GRM5, STMN1, CMAS, IL13, GAD1, DDAH2, HDAC1, TP53, MAP2K1, IGF2, APOF, NR3C1, C3, PDXDC1, EIF4H, AWAT2, LCMT1, INTS5, SETD1B, SEC22B, CYP24A1, LCK, BTN2A1, CALM1, AHCY, SPDL1, AHNAK, PPAT, KMT2A, NPIPA2, MSN, IRS2, ZFYVE26, AGTR2, FCGR2A, LIPI, SLC17A5, EIF2A, ATF6, HSD3B2, CEPT1, NPPB, QTRT1, PITPNC1, CERT1, TNFRSF11B, PTH, YWHAE, CCDC124, PDYN, ETNK2, GSN, P2RX7, TMEM229B, PLA2G10, COG2, CXCL12, EML3, SUGT1, ORM1, IGF1R, PRKCB, TLCD4, VRK2, PLA2G4C, USP1, UGT1A3, RBP1, UGT1A5, CEP164, FGF2, EIF3F, TTC22, CGB5, SULT1A3, POMC, JCHAIN, F9, BIRC5, NR1H2, CPNE1, AKAP8L, ANPEP, MATR3, SPP1, PISD, MAP3K1, CDC25C, ACAD9, CCN2, RACK1, PNPLA5, FGFR2, VAMP3, MRE11, CHRM3, UGT1A7, SLC25A3, ID3, ACAT2, NFKBIA, ANK1, CSF1R, CDC42, SCNN1A, ABCD2, SMAD2, ITGAL, MMP9, SYT7, TPH1, DHRS2, RAP1A, HSD3B7, GSK3B, CHRNA7, CTNNA1, PSEN1, CYP2A6, ZNF226, PLIN4, PSMD3, CPTP, ITPR1, PLA2G12A, TDRD15, PDZD8, KAT14, HDAC2, ABCA2, OGT, UGT1A4, SCAP, HSD11B2, CASP8, CBLC, CAV1, ABCD3, CXCR3, AOC3, RAB3GAP2, LY6G5B, RHOA, HERPUD1, INS, SHH, CIP2A, SLC39A7, ASRGL1, KRT10, ICAM5, PRPF38B, OPRD1, OXT, ACOX3, TWF2, LDLR, ABCG8, FBXW7, LYN, EBP, C19orf44, ABCA4, HSPD1, PRKCA, ADORA2A, TAS1R3, NR0B2, POLB, OSBP, PDE4D, ACAD8, HDLBP, PPARG, ACOX1, APOB, PCNA, KLF5, ALDH9A1, APRT, VTN, DHCR24, PPARD, ZNF235, RHOT1, GPR12, CDK8, CYP19A1, RUVBL2, BCR, TKT, PRKN, DDHD1, HSPA9, NPC2, ACADM, GBF1, CHKA, SEC23IP, CDK4, CCR7, RXRA, SCGB1A1, DGKB, ACACA, AADAC, SERPINA1, JUN, DEFB1, ENPP1, MARCHF8, DST, DNAJB1, PLA2G2F, ATF6B, PLSCR3, TCF3, IRF2, SLPI, LIPG, DHFR, ZNF202, PTPN3, DHRS7B, PCYT2, APLN, TRIM28, NFATC1, AGPAT4, CEACAM19, MYB, SLC2A2, C19orf38, CYP11A1, CCNB1, CHPT1, HLA-DRA, MLN, ATP8B4, GPAM, PON1, ALDH2, BDNF, RAN, ACBD4, RUFY1, GOLGA5, IMPDH2, CDKAL1, ITGAM, GATA4, NRP1, ADD1, HNF1A, MTTP, MCAM, OXTR, PITPNM3, FITM2, NELFE, UVRAG, SLC18A1, FBXL2, CAMK2A, KIT, CAST, RAB1A, BASP1, S100A6, ADM, NFIC, RPS6, TRIP6, HLA-DQB1, KPNB1, ADRB1, PLD6, IGF2R, SLC8A1, PRDX1, SMIM13, CDK2, PANK1, UBE2G2, SRD5A1, RPE65, UGT2A3, CYB5A, SMPD2, GFER, KCNH2, CTTN, DNM3, TMED10, PARP1, HIF1A, TIPRL, CTSD, ACHE, SGMS1, SKP2, DDX5, KITLG, LIF, PLA2G4D, EPHA3, NECTIN2, ANGPTL4, PTDSS1, SELE, BLZF1, CEBPZ, SCGB2A2, MAPK1, CEBPA, PNPLA8, ENPP2, HTR1A, CCL3, ATR, TPK1, ABCG4, LAMTOR1, PKM, SREBF2, AGK, CD82, SFTPB, DHX38, PIK3CG, TRIT1, QPCTL, TMEM41B, PRKCH, MSMO1, SLC12A4, ALOX12, SLC27A4, MYH9, CNR1, PRPF19, SLC30A5, FCGR3B, PLAT, PGA5, ERBB4, KDR, EEF1A2, CAMP, KCNMA1, G6PD, CP, CSK, GOSR2, BEST1, HRAS, RAD51, STARD5, PLEK2, CXCL1, CYP11B2, ARSH, PROS1, MMP3, DPEP1, ADPRH, PRMT7, EEF2, HSPG2, NXF1, IFNG, CHST10, NIBAN2, PTGS2, UCP1, FABP5, EIF2AK3, CYB5R2, VPS4A, ESYT2, SAA1, ACBD5, MED26, GDE1, TACR1, LIPH, RER1, PSEN2, ALYREF, FGFR4, PLAU, PSMC6, FGR, KLF2, SLC25A1, RAB6A, ERC1, GBA1, ABCC6, SURF6, CRKL, WDR89, CYP4F11, ZNF284, ITPR3, GSS, MBOAT2, CRISP2, PCMT1, LMNB2, BMP2, HLA-G, IL2, UGT2B10, GSK3A, LARP1, ZPR1, NASP, GNMT, PREB, PIK3CA, ITGB3, PC, TTC9C, UBE2D4, WWP2, NAP1L4, TOP3B, NENF, UBC, TFRC, STK39, ANXA7, NR1I3, SYT1, KDM1A, GAL, HDAC7, EPAS1, SDHC, PCNP, SULT1A1, VCP, APOE, HPX, MPP2, SERPINE1, ADAM10, FGFR3, ANXA4, LIPA, CSF3, LPAR3, AKR1C3, TYMS, ILF3, PIK3R1, SUGP1, CASP7, PSENEN, IL17A, ACADL, PLCD3, USF1, ANO7, SIK3, FADS1, ROCK2, MMP7, DPP4, BSG, DDX56, LPCAT4, SLC6A4, ATP1A1, SNRPD1, ATF4, IL5, ACE2, ADIPOQ, BAX, MKI67, LTA, CYB5R3, APOC3, ACADS, PLA2G12B, MAPT, UTS2, SELL, EGR1, GPAT3, TIMM44, PTAFR, TAF6L, LIMK1, PRKCZ, HK2, MYCN, POLR2G, AHSP, AKT1, CPQ, ACSL3, H2AZ2, EIF2AK2, TSC1, KAT2A, CNBP, CPT2, IFNB1, HMGCS1, ROR2, CASP2, RPL35, HSPH1, TJP1, ACSL1, UGT2A1, ENO2, BDKRB1, MSMB, MTAP, SETD2, FPR1, FADD, VDAC1, STRA6, HDC, ADRA2A, PLCD1, GANAB, CLPS, PTBP1, APOL1, SLK, CDKN1A, ALOX5AP, CDK5RAP3, USP7, FABP3, EIF4G1, APOC2, S1PR1, CASP4, CPT1A, SRP72, CLC, ACAA2, CCL4, ZAP70, LPCAT1, S100A9, OR10H2, CREBBP, USP24, ZFP36L2, PAX3, RRBP1, ZNF296, YBX1, HSD17B13, LIPK, PLSCR5, PYY, VPS52, MYRF, QSOX2, IL36RN, CGA, EIF4A1, MLYCD, ABCB6, VIM, PRMT5, PLA2G1B, NR2C2AP, TNFRSF1A, IER3, ELOVL1, HLA-DRB1, ADCY10, MED1, ELAVL1, FASN, SOAT2, TBC1D5, VASP, PTPN11, CASP6, NCEH1, CHUK, PITPNM2, MBTPS1, NLRP3, FABP2, TPR, CDH1, MSR1, APOA4, GPR146, TYRP1, IGFBP2, NTAN1, USP10, CCDC61, POR, POMGNT2, GALNT2, NCOA2, FGF7, AIFM1, USP19, PDP1, NCOA5, CSE1L, MYC, UQCC3, ATF3, FN1, PTPN2, HMOX2, PLA2G5, GOPC, POLR1H, FBP1, ESRRB, SPTLC2, PPP1R37, DYNC2LI1, GNPTAB, NR1I2, TRAPPC6A, USP25, PANK4, CES2, ARFGAP1, PGP, YLPM1, TAT, CTSB, SHBG, SLC10A2, EIF2S1, CASP3, PRKAR2B, UGT1A9, CAVIN2, ABCG1, CH25H, FABP12, EIF2AK4, CCN1, GSTP1, E2F1, SHC1, PLCB4, CUX1, LPL, ATP10A, GPCPD1, NAT2, ANKRD17, STAR, ALPP, LPIN2, ZRANB1, EEF1D, SGPP1, AHR, DHODH, AFP, TTF2, ZMPSTE24, NISCH, SLC2A1, TUBA1C, CRH, RYR1, CPE, MVK, NR5A2, CASP1, OPLAH, RHOD, CSDE1, MAP2, APOA1, CD209, GPI, ODC1, TMEM263, STAP1, EDNRA, PCID2, RPS6KB1, DCT, EPHB2, PLIN3, APOA2, SCARB1, PON3, EMD, MYCL, FABP4, KNG1, ZNF224, DNMT1, LDLRAP1, FGF1, PNPLA3, LIPN, PEBP1, NR0B1, IL1RAPL2, ATP2A2, MIF, DUSP1, STAT1, INTS2, IMMT, CALCA, ACLY, GHRH, HAGH, PLA1A, PLPP6, SP1, STAT5A, COPZ1, GOSR1, RPLP0, AOC1, RASAL3, PCSK7, ZNF823, NPIPA1, TAS1R2, MMP1, EIF3G, LGALS7, PCK2, IL1A, CYBA, LEPR, GNB3, SGPL1, FABP6, NKX2-1, SMPD4, KRT8, VPS37C, EGFL8, KIF5B, ICAM1, SIN3B, DGAT2, SRF, ANO4, TBXA2R, TRIM25, GAP43, NCOA1, ZNF234, ALOX12B, FOXM1, TTPAL, PRDX5, XPR1, PLAAT2, CAPG, PLA2G4F, GLP1R, NGFR, IL6, DDRGK1, CYP2C8, FDX1, NPIPA5, RASGRP4, PCSK9, PPME1, HP, ANXA3, PEMT, NOS3, UBE2M, S100A13, NCK1, CD36, EXOC4, STIP1, PLP1, SPAG9, FLNA, PROCR, MEF2C, DGAT2L6, CCT3, CD4, PRKAB1, LEP, DPYSL2, PSMB10, CDKN3, VMA12, GRAMD1B, GUCA2A, CKAP5, PRKAA1, CYP26A1, CREB1, FASLG, TF, EP300, RELA, TOP1, EGF, PSRC1, FNDC3B, CYTH1, XDH, APP, MARCKSL1, UCP2, DDAH1, TMEM258, GPRC6A, STARD4, PNLIPRP1, LIPC, OR10H3, MCOLN1, IGFBP5, IAPP, CYP1A2, USP3, CCKBR, CLASRP, ACOT8, EEF1A1, ANXA6, APOC1, TNF, HSP90B1, ATP10D, GPAT4, HSD17B10, PITPNM1, ARV1, CNN3, PPP2CA, IL7, TTR, SLC22A7, ARL6IP5, ITGB7, RBM27, MVD, ARSD, SLC6A14, TPI1, CD40, TRIB1, UGT3A2, PDLIM1, ZNF844, ERLIN2, BPI, GJA1, CCND1, FTO, LASP1, ACAA1, TPM4, CACNA1B, LBP, PLIN2, SEC14L5, GPD1, SIRT3, ANO6, HMGB1, DNAH10, RORA, ZNF740, PLD4, MMAB, SIGMAR1, F8, CYB561A3, CHKB, NR2F2, MMP14, ATP9A, ARHGAP1, EZR, TMSB10, ACTG1, TNFRSF1B, NUP98, FGA, PBX1, CSF1, PHYH, NPR1, ACAT1, SLC6A9, CYP2B6, HMGCS2, VWCE, TXNRD2, RETN, DAGLA, BCL3, VAV1, TSPAN32, AXL, LIFR, NFKB1, APOM, ACR, LRAT, GFAP, IRF1, PPIG, ACOX2, DOCK7, CXCL8, ACSS2, IGFBP6, PLA2G4E, SLC22A2, SIRT1, ARFIP2, NWD2, CDKN1B, TBCE, ATP7B, SEC16A, CYP39A1, LCAT, CETP, PLAAT1, YWHAZ, HCRT, COX5A, HPRT1, GAPDH, NPIPA3, LRPAP1, ABCB7, PLA2G4A, TLR4, PRKACA, SEC61B, USP15, SLC30A8, ADCY9, MCM9, IL1RN, PLEK, HNRNPA2B1, CYP2C19, ASPG, STX1A, LPGAT1, LYPLA1, ADRA2B, ACP5, SLC25A4, CRAT, DNASE1, SCNN1G, CD1B, VMP1, CYP27A1, PRLR, FHIT
Column: 12944_2024_2328_MOESM4_ESM.xlsx-Supplementary_Table_8-PC_and_SE_related_genes_from_Genecard

Paper: PMC11492622
